Paper: PMC3836776 (part 14 of 16)
Source: Rummagene, which extracts columns of genes from supplementary tables. Genes are given as human symbols even where the study used another organism, and not in the table's order.

Column: pone.0079886.s007.xlsx-Downregulated_miRNAs-Unnamed_170
Caption: **Data S7**  List of predicted targets of differentially regulated miRNAs using miRecords and Targetscan software. (XLSX)  Click here for additional data file
Genes (18): CPEB2, DAB2IP, FAM131B, FOXP2, GRM3, HOXA3, HSP90AB1, HSPA13, LZTFL1, MPPED2, NR3C1, NRIP1, PALD1, PLXNA1, RUNX1T1, TNRC6B, TRAM1, ZYG11B

Column: pone.0079886.s007.xlsx-Downregulated_miRNAs-Unnamed_171
Caption: **Data S7**  List of predicted targets of differentially regulated miRNAs using miRecords and Targetscan software. (XLSX)  Click here for additional data file
Genes (15): CPNE8, FAM76B, FBN1, FHIP2A, FZD5, HDGFL3, HPN, HSPB8, MYOM1, NUDT2, PAPOLA, SCN3A, TBL1XR1, TRPM3, UBASH3B

Column: pone.0079886.s007.xlsx-Downregulated_miRNAs-Unnamed_172
Caption: **Data S7**  List of predicted targets of differentially regulated miRNAs using miRecords and Targetscan software. (XLSX)  Click here for additional data file
Genes (17): CIPC, CREBZF, CYP1B1, GABRB3, HDHD2, IGF1, LUZP1, MYO5B, NFAT5, NUP210, PCDH11X, RNF144B, SYAP1, TBL1XR1, TMC7, TSHZ2, TSLIG3A

Column: pone.0079886.s007.xlsx-Downregulated_miRNAs-Unnamed_173
Caption: **Data S7**  List of predicted targets of differentially regulated miRNAs using miRecords and Targetscan software. (XLSX)  Click here for additional data file
Genes (17): COMP, CRH, DUSP10, FBXW7, GPR180, HHIP, IKZF2, KLF12, MAP4K4, NEUROG2, NLK, NXPH3, PGAP1, SF1, TEF, TNFSF11, TSPAN7

Column: pone.0079886.s007.xlsx-Downregulated_miRNAs-Unnamed_174
Caption: **Data S7**  List of predicted targets of differentially regulated miRNAs using miRecords and Targetscan software. (XLSX)  Click here for additional data file
Genes (17): CACNB2, CRNKL1, DCAF17, HECW2, IRX5, KPNA4, LAPTM4A, MECP2, MED13L, NOVA1, NRXN2, P4HB, PURB, RGS3, SLC71A1, SRSF1, UBE2B

Column: pone.0079886.s007.xlsx-Downregulated_miRNAs-Unnamed_175
Caption: **Data S7**  List of predicted targets of differentially regulated miRNAs using miRecords and Targetscan software. (XLSX)  Click here for additional data file
Genes (15): ATRX, DDX3X, GABRB3, HNRNPA3, JAG1, KDM4C, LEF1, LSM14A, NONO, NTRK3, OMD, SGMS1, TM9SF3, TP53INP1, UXT

Column: pone.0079886.s007.xlsx-Downregulated_miRNAs-Unnamed_176
Caption: **Data S7**  List of predicted targets of differentially regulated miRNAs using miRecords and Targetscan software. (XLSX)  Click here for additional data file
Genes (17): DDX3Y, FLT4, HSPB8, KCMF1, KCTD1, MAP3K20, MAX, NR4A3, ODF1, PABPN1, PCSK7, PGR, SH2B3, SSH2, TRAK2, UXS1, VASP

Column: pone.0079886.s007.xlsx-Downregulated_miRNAs-Unnamed_177
Caption: **Data S7**  List of predicted targets of differentially regulated miRNAs using miRecords and Targetscan software. (XLSX)  Click here for additional data file
Genes (17): COL4A3, DIP2B, FOXN2, IER5, KCND2, KHDRBS1, METAP1, OCRL, PDCD4, PHF20, PROSER1, SHE, SKAP2, TENM1, TTC7B, WRNIP1, ZBTB44

Column: pone.0079886.s007.xlsx-Downregulated_miRNAs-Unnamed_178
Caption: **Data S7**  List of predicted targets of differentially regulated miRNAs using miRecords and Targetscan software. (XLSX)  Click here for additional data file
Genes (18): ADGRL1, COL12A1, COL4A3, FBXO47, GABRB3, IGFBP7, KCNH7, LRFN2, MED1, MIER3, OXR1, PAN3, PARM1, PELI2, RTL6, SLAIN1, UBE3C, ZDHHC21

Column: pone.0079886.s007.xlsx-Downregulated_miRNAs-Unnamed_179
Caption: **Data S7**  List of predicted targets of differentially regulated miRNAs using miRecords and Targetscan software. (XLSX)  Click here for additional data file
Genes (18): CBLN4, DCAF6, DLC1, GABRR1, JADE2, KCNIP3, LRRC4, MAPT, MOB3B, NEXMIF, PHACTR3, PPM1E, PRCD, SLC38A2, SPRY4, UBFD1, ZDHHC3, ZNF528

Column: pone.0079886.s007.xlsx-Downregulated_miRNAs-Unnamed_180
Caption: **Data S7**  List of predicted targets of differentially regulated miRNAs using miRecords and Targetscan software. (XLSX)  Click here for additional data file
Genes (18): CPLX2, DLG5, GHR, IRS2, JADE2, KCNMA1, MDK, MPRIP, MTMR4, NEUROG2, PABPC5, PHLDB1, PRICKLE1, PRKCA, SLC44A1, SLC45A3, UBP1, ZFAND5

Column: pone.0079886.s007.xlsx-Downregulated_miRNAs-Unnamed_181
Caption: **Data S7**  List of predicted targets of differentially regulated miRNAs using miRecords and Targetscan software. (XLSX)  Click here for additional data file
Genes (18): DLX1, HIC2, ITCH, MAN1A1, MECP2, MTMR6, MYO18A, OPTN, PHF20, PLAGL2, PRKACB, PRMT8, SLITRK1, SOCS4, TMUB2, TRAPPC8, WNT5A, ZFP14

Column: pone.0079886.s007.xlsx-Downregulated_miRNAs-Unnamed_182
Caption: **Data S7**  List of predicted targets of differentially regulated miRNAs using miRecords and Targetscan software. (XLSX)  Click here for additional data file
Genes (18): CYTIP, DPP4, DYRK1A, HIPK1, JAG2, KLF13, MAN1A2, MYB, OGA, PCMTD1, PI4K2B, PKP4, PTN, RETREG2, RNASEH2C, SP3, YTHDF3, ZNF260

Column: pone.0079886.s007.xlsx-Downregulated_miRNAs-Unnamed_183
Caption: **Data S7**  List of predicted targets of differentially regulated miRNAs using miRecords and Targetscan software. (XLSX)  Click here for additional data file
Genes (18): DPYS, FBXW7, HMGA2, JDP2, LHX8, MAP2, NAP1L5, NEUROG1, PI4KB, PLCXD3, PRRC1, PTGR3, PTPRD, RAB22A, RNF114, RNF128, RSBN1L, SPAG9

Column: pone.0079886.s007.xlsx-Downregulated_miRNAs-Unnamed_184
Caption: **Data S7**  List of predicted targets of differentially regulated miRNAs using miRecords and Targetscan software. (XLSX)  Click here for additional data file
Genes (18): DR1, HOXB9, KDM3A, LINGO2, LUZP1, MBD2, NLGN1, NPLOC4, NSD2, PALM2AKAP2, PDS5A, PKP4, RASGEF1B, RNF115, RYBP, SREBF2, TLCD3A, ZFP36L1

Column: pone.0079886.s007.xlsx-Downregulated_miRNAs-Unnamed_185
Caption: **Data S7**  List of predicted targets of differentially regulated miRNAs using miRecords and Targetscan software. (XLSX)  Click here for additional data file
Genes (13): ABLIM1, ADAM19, DUS2, HTR2C, KHNYN, MCL1, NIPBL, NLGN2, PABPN1, RBMS1, SENP2, STYX, ZNF608

Column: pone.0079886.s007.xlsx-Downregulated_miRNAs-Unnamed_186
Caption: **Data S7**  List of predicted targets of differentially regulated miRNAs using miRecords and Targetscan software. (XLSX)  Click here for additional data file
Genes (16): BTBD7, EBF3, FAM117A, IGF2BP1, KIAA1217, MEMO1, NR4A2, PAFAH1B1, PER2, PLK3, RFX7, SET, SLC16A10, SURF4, TLR4, ZNF772

Column: pone.0079886.s007.xlsx-Downregulated_miRNAs-Unnamed_187
Caption: **Data S7**  List of predicted targets of differentially regulated miRNAs using miRecords and Targetscan software. (XLSX)  Click here for additional data file
Genes (16): ALCAM, ATG16L1, DSC2, EDARADD, JPH4, KLF12, MGA, PAK5, POU3F2, RNF141, SLC38A2, SPOPL, SRSF1, TBC1D15, TENM2, VANGL1

Column: pone.0079886.s007.xlsx-Downregulated_miRNAs-Unnamed_188
Caption: **Data S7**  List of predicted targets of differentially regulated miRNAs using miRecords and Targetscan software. (XLSX)  Click here for additional data file
Genes (16): ANK1, EPDR1, FBXL5, KLF3, KLF9, LRRN1, MED13, MGAT4B, PAPOLA, PHF13, PPAT, PTGER4, SMAP2, SNRK, TRAF3, TSTD2

Column: pone.0079886.s007.xlsx-Downregulated_miRNAs-Unnamed_189
Caption: **Data S7**  List of predicted targets of differentially regulated miRNAs using miRecords and Targetscan software. (XLSX)  Click here for additional data file
Genes (16): ARHGAP15, ETNK1, FBXO21, LAPTM4A, MAF, MIER1, P3H1, PARP16, PLXNA1, PRKRA, PRRG1, RPS6KB1, SMARCA1, SP7, TGIF1, TM9SF3

Column: pone.0079886.s007.xlsx-Downregulated_miRNAs-Unnamed_190
Caption: **Data S7**  List of predicted targets of differentially regulated miRNAs using miRecords and Targetscan software. (XLSX)  Click here for additional data file
Genes (16): ATM, BACH1, DTD2, FAM120A, KMT2C, LIN28B, MAP1B, NFAT5, PCDH17, PRPF38B, PTGIS, RSBN1, STAG2, STARD7, TCF21, TMED2

Column: pone.0079886.s007.xlsx-Downregulated_miRNAs-Unnamed_191
Caption: **Data S7**  List of predicted targets of differentially regulated miRNAs using miRecords and Targetscan software. (XLSX)  Click here for additional data file
Genes (16): BMI1, FAM13C, HLF, LRRC14, MARK3, MLLT1, PCF11, RAB14, RAB9A, SETD7, SOX11, STK4, TLN2, TMED7, TMEM132B, VANGL1

Column: pone.0079886.s007.xlsx-Downregulated_miRNAs-Unnamed_192
Caption: **Data S7**  List of predicted targets of differentially regulated miRNAs using miRecords and Targetscan software. (XLSX)  Click here for additional data file
Genes (16): BRWD1, CHIC1, FLRT2, LRATD2, MAP2, MAPK9, MBNL1, MORC3, PCGF3, RAP2A, RAPGEFL1, SDC2, SIX4, SURF4, TMEM135, TMEM33

Column: pone.0079886.s007.xlsx-Downregulated_miRNAs-Unnamed_193
Caption: **Data S7**  List of predicted targets of differentially regulated miRNAs using miRecords and Targetscan software. (XLSX)  Click here for additional data file
Genes (16): CPEB1, ELMOD3, EMC4, MAGI2, MAP4K4, MAPK9, MEF2C, MRPS25, PCSK2, PHF6, RBM24, ROBO2, SLC25A3, SYT7, TNFAIP3, TP53BP2

Column: pone.0079886.s007.xlsx-Downregulated_miRNAs-Unnamed_194
Caption: **Data S7**  List of predicted targets of differentially regulated miRNAs using miRecords and Targetscan software. (XLSX)  Click here for additional data file
Genes (17): E2F4, FMR1, KBTBD8, MAP2, MLLT3, MMP16, N4BP1, PDCD7, REPIN1, RFX1, SCAMP2, SLC9A6, STAT3, TACC1, TNRC6A, TOX, TPP1

Column: pone.0079886.s007.xlsx-Downregulated_miRNAs-Unnamed_195
Caption: **Data S7**  List of predicted targets of differentially regulated miRNAs using miRecords and Targetscan software. (XLSX)  Click here for additional data file
Genes (17): FBXW11, FUT8, MAP2K4, MS4A13, MSTO1, NDST1, NIPA1, PAPOLA, PDHB, PRKAA1, PTPRO, RHOBTB1, SMG1, SNX13, TNRC6B, TOX3, TRIM3

Column: pone.0079886.s007.xlsx-Downregulated_miRNAs-Unnamed_196
Caption: **Data S7**  List of predicted targets of differentially regulated miRNAs using miRecords and Targetscan software. (XLSX)  Click here for additional data file
Genes (16): ABHD13, KDSR, MBNL2, MCL1, NANOS1, NECAP2, NIPBL, NPTX1, PIN4, PLAA, RIMBP2, SP6, SPATS2, TRPS1, UBE2V1, UBQLN1

Column: pone.0079886.s007.xlsx-Downregulated_miRNAs-Unnamed_197
Caption: **Data S7**  List of predicted targets of differentially regulated miRNAs using miRecords and Targetscan software. (XLSX)  Click here for additional data file
Genes (16): FRYL, G3BP2, LASP1, MECP2, NEFM, NMNAT2, NOVA1, PPP1R12A, PPP3CB, RAB11FIP4, SCN5A, SRGAP3, SYT7, TSHZ3, WBP11, XPR1

Column: pone.0079886.s007.xlsx-Downregulated_miRNAs-Unnamed_198
Caption: **Data S7**  List of predicted targets of differentially regulated miRNAs using miRecords and Targetscan software. (XLSX)  Click here for additional data file
Genes (16): ATP9A, CFL2, DCAF11, GINS3, GMFB, KCNJ3, MIDN, NELL2, NONO, PCDH11Y, PRDM1, PRPF38A, ST18, TP53INP1, UBE2G1, ZBTB2

Column: pone.0079886.s007.xlsx-Downregulated_miRNAs-Unnamed_199
Caption: **Data S7**  List of predicted targets of differentially regulated miRNAs using miRecords and Targetscan software. (XLSX)  Click here for additional data file
Genes (17): BCL11B, DCAF7, GORASP2, GOSR1, IFT70A, ITGAV, KMT2C, NMT2, NR2F2, PRUNE1, PSIP1, PTBP2, SERTAD3, SPATA2, STXBP4, VCPIP1, ZNF629

Column: pone.0079886.s007.xlsx-Downregulated_miRNAs-Unnamed_200
Caption: **Data S7**  List of predicted targets of differentially regulated miRNAs using miRecords and Targetscan software. (XLSX)  Click here for additional data file
Genes (16): FOXN2, FOXO4, GPATCH8, HLCS, MMD, NPAT, NR3C1, NUP35, PSIP1, PURB, R3HDM1, SRSF6, SYNGAP1, WDR44, WSB1, YTHDF2

Column: pone.0079886.s007.xlsx-Downregulated_miRNAs-Unnamed_201
Caption: **Data S7**  List of predicted targets of differentially regulated miRNAs using miRecords and Targetscan software. (XLSX)  Click here for additional data file
Genes (16): ACTR1A, FBXW11, GRHL2, IVNS1ABP, MOSPD1, NR3C2, NRBF2, PTGR3, PURB, SCML2, SELENOI, SH2B3, SYTL2, UBE2G1, YY1, ZNF302

Column: pone.0079886.s007.xlsx-Downregulated_miRNAs-Unnamed_202
Caption: **Data S7**  List of predicted targets of differentially regulated miRNAs using miRecords and Targetscan software. (XLSX)  Click here for additional data file
Genes (16): CNTNAP3, FBXW11, GRIA3, HMGA2, KPNA4, LIMK2, MSL2, NR4A2, NT5E, RAB1A, SENP2, SH3BP5L, TAF4, ZBTB2, ZNF367, ZNRF1

Column: pone.0079886.s007.xlsx-Downregulated_miRNAs-Unnamed_203
Caption: **Data S7**  List of predicted targets of differentially regulated miRNAs using miRecords and Targetscan software. (XLSX)  Click here for additional data file
Genes (15): GRM5, LDHA, MED12L, MYH9, NKTR, NRIP1, NSMCE4A, OCRL, PXDNL, RAD23A, SGK1, SLC35A4, TIMP3, ZC3H7B, ZNF559

Column: pone.0079886.s007.xlsx-Downregulated_miRNAs-Unnamed_204
Caption: **Data S7**  List of predicted targets of differentially regulated miRNAs using miRecords and Targetscan software. (XLSX)  Click here for additional data file
Genes (14): HAND1, HNRNPR, NCOA3, NFIL3, NTF3, PABPC1, PFN2, RGN, SIPA1L2, SLC38A4, TLK2, WDR37, ZIC4, ZNF705A

Column: pone.0079886.s007.xlsx-Downregulated_miRNAs-Unnamed_205
Caption: **Data S7**  List of predicted targets of differentially regulated miRNAs using miRecords and Targetscan software. (XLSX)  Click here for additional data file
Genes (14): C3orf70, CCND1, HERC2, IRX5, LRRC59, MEX3B, NEDD4, OTUD4, PABPC3, SEC62, SLC38A4, SLC39A7, UBE2K, ZNF281

Column: pone.0079886.s007.xlsx-Downregulated_miRNAs-Unnamed_206
Caption: **Data S7**  List of predicted targets of differentially regulated miRNAs using miRecords and Targetscan software. (XLSX)  Click here for additional data file
Genes (15): ITPR1, KIF5B, LYPD6, NKX2-2, OLFM3, PAIP1, PBRM1, RNF11, SLC39A9, SLC9A6, TRIP12, ZNF230, ZNF354C, ZRANB1, ZXDC

Column: pone.0079886.s007.xlsx-Downregulated_miRNAs-Unnamed_207
Caption: **Data S7**  List of predicted targets of differentially regulated miRNAs using miRecords and Targetscan software. (XLSX)  Click here for additional data file
Genes (14): CDKN1A, CEP41, DUSP5, KAT2B, KDM5B, NOVA1, PARP16, PRPF38B, PTPRD, RNGTT, SLCO3A1, SNX13, SYNCRIP, ZNF385B

Column: pone.0079886.s007.xlsx-Downregulated_miRNAs-Unnamed_208
Caption: **Data S7**  List of predicted targets of differentially regulated miRNAs using miRecords and Targetscan software. (XLSX)  Click here for additional data file
Genes (14): BCL2L11, DAG1, KBTBD2, NPAT, PARVA, PCBP1, PRR16, PSAP, RPN1, SOCS4, TARDBP, TSHZ1, URI1, ZNF583

Column: pone.0079886.s007.xlsx-Downregulated_miRNAs-Unnamed_209
Caption: **Data S7**  List of predicted targets of differentially regulated miRNAs using miRecords and Targetscan software. (XLSX)  Click here for additional data file
Genes (14): CREB1, GARRE1, GLRA3, NR2F2, OSR1, PATZ1, PCDH18, RABL3, RYBP, SOX11, TBP, TLL1, TSPAN13, ZNF654

Column: pone.0079886.s007.xlsx-Downregulated_miRNAs-Unnamed_210
Caption: **Data S7**  List of predicted targets of differentially regulated miRNAs using miRecords and Targetscan software. (XLSX)  Click here for additional data file
Genes (13): COL12A1, DNAJC25, EIF4G2, NEUROD1, NR6A1, PCDH17, PCDHA1, SCARF2, SHANK2, SP1, TNRC6B, TTC33, UNC5C

Column: pone.0079886.s007.xlsx-Downregulated_miRNAs-Unnamed_211
Caption: **Data S7**  List of predicted targets of differentially regulated miRNAs using miRecords and Targetscan software. (XLSX)  Click here for additional data file
Genes (14): AAK1, GTPBP10, KLF8, MAPRE1, MFHAS1, NRIP1, PCDHA1, PCDHA10, SFRP1, SKI, SPRED2, SRGAP2, TRIM33, VGLL4

Column: pone.0079886.s007.xlsx-Downregulated_miRNAs-Unnamed_212
Caption: **Data S7**  List of predicted targets of differentially regulated miRNAs using miRecords and Targetscan software. (XLSX)  Click here for additional data file
Genes (14): ACTN4, ADCY3, FBXW11, LHFPL6, NRP1, NSD2, PCDHA10, PCDHA12, SMAP1, SPN, SRGAP3, TMEM70, TRA2B, TSHZ2

Column: pone.0079886.s007.xlsx-Downregulated_miRNAs-Unnamed_213
Caption: **Data S7**  List of predicted targets of differentially regulated miRNAs using miRecords and Targetscan software. (XLSX)  Click here for additional data file
Genes (14): ARID4B, KAT2B, LHFPL4, MGAT4A, NUP54, PCDHA12, PCDHA13, SCAF11, SRPK1, TAL1, TNPO1, UBE2Q1, WIPF1, ZC3H12B

Column: pone.0079886.s007.xlsx-Downregulated_miRNAs-Unnamed_214
Caption: **Data S7**  List of predicted targets of differentially regulated miRNAs using miRecords and Targetscan software. (XLSX)  Click here for additional data file
Genes (14): ARMCX1, B3GALT2, CLDN12, JADE3, LIF, ONECUT2, PCDHA13, PCDHA2, SGK3, SS18, TIMP2, TRPS1, TUT4, VANGL2

Column: pone.0079886.s007.xlsx-Downregulated_miRNAs-Unnamed_215
Caption: **Data S7**  List of predicted targets of differentially regulated miRNAs using miRecords and Targetscan software. (XLSX)  Click here for additional data file
Genes (12): ARL2BP, ATG5, LIN28A, NR2C2, OSBPL8, PCDHA2, PCDHA3, SUV39H1, TP63, UCK2, VEZT, ZFAND5

Column: pone.0079886.s007.xlsx-Downregulated_miRNAs-Unnamed_216
Caption: **Data S7**  List of predicted targets of differentially regulated miRNAs using miRecords and Targetscan software. (XLSX)  Click here for additional data file
Genes (13): BRD1, CBX3, MCHR2, PALM2AKAP2, PCDHA3, PCDHA4, PIK3R3, SLC17A7, SYT7, UCP3, VLDLR, ZHX3, ZNF148

Column: pone.0079886.s007.xlsx-Downregulated_miRNAs-Unnamed_217
Caption: **Data S7**  List of predicted targets of differentially regulated miRNAs using miRecords and Targetscan software. (XLSX)  Click here for additional data file
Genes (13): HNRNPA1, PCDHA4, PCDHA5, PCNP, RNF139, SLC4A4, SUN2, SYVN1, TCEANC2, USP9X, WEE1, ZNF607, ZNF629

Column: pone.0079886.s007.xlsx-Downregulated_miRNAs-Unnamed_218
Caption: **Data S7**  List of predicted targets of differentially regulated miRNAs using miRecords and Targetscan software. (XLSX)  Click here for additional data file
Genes (12): ADAM9, CD44, GCLM, MAP2, MAP2K7, PALM2AKAP2, PCDHA5, PCDHA6, PDE4D, SMARCA1, TGFBR1, ZNF800

Column: pone.0079886.s007.xlsx-Downregulated_miRNAs-Unnamed_219
Caption: **Data S7**  List of predicted targets of differentially regulated miRNAs using miRecords and Targetscan software. (XLSX)  Click here for additional data file
Genes (11): CALM1, CLEC2D, GAP43, GIGYF1, MATR3, PCDHA6, PCDHA7, RBL1, SMTN, SRSF7, TMEM168

Column: pone.0079886.s007.xlsx-Downregulated_miRNAs-Unnamed_220
Caption: **Data S7**  List of predicted targets of differentially regulated miRNAs using miRecords and Targetscan software. (XLSX)  Click here for additional data file
Genes (11): ANO1, CNBP, LIN28B, MAF, MCL1, PCDHA7, PCDHA8, PFN2, RBBP7, ST3GAL6, UGT2A1

Column: pone.0079886.s007.xlsx-Downregulated_miRNAs-Unnamed_221
Caption: **Data S7**  List of predicted targets of differentially regulated miRNAs using miRecords and Targetscan software. (XLSX)  Click here for additional data file
Genes (11): AKAP13, CACNA1I, CORO2B, MMP13, NALF2, PCDHA8, PCDHAC1, PHLPP2, RAD23B, STX16, UNC45B

Column: pone.0079886.s007.xlsx-Downregulated_miRNAs-Unnamed_222
Caption: **Data S7**  List of predicted targets of differentially regulated miRNAs using miRecords and Targetscan software. (XLSX)  Click here for additional data file
Genes (11): CREB3L1, FOS, MORC2, NFYA, PCDHAC1, PCDHAC2, PIK3R2, SGK3, TARS3, TMPRSS13, UGP2

Column: pone.0079886.s007.xlsx-Downregulated_miRNAs-Unnamed_223
Caption: **Data S7**  List of predicted targets of differentially regulated miRNAs using miRecords and Targetscan software. (XLSX)  Click here for additional data file
Genes (11): CBL, CRIM1, MED13, MOSPD2, NPAS2, PCDHAC2, PCGF5, PLAGL2, TNPO1, UBA52, UBE2W

Column: pone.0079886.s007.xlsx-Downregulated_miRNAs-Unnamed_224
Caption: **Data S7**  List of predicted targets of differentially regulated miRNAs using miRecords and Targetscan software. (XLSX)  Click here for additional data file
Genes (11): DNAJC6, NF1, PDZRN3, PHF12, PLAG1, PPARGC1A, PTGER4, RETREG1, TFAM, TOX, WDR82

Column: pone.0079886.s007.xlsx-Downregulated_miRNAs-Unnamed_225
Caption: **Data S7**  List of predicted targets of differentially regulated miRNAs using miRecords and Targetscan software. (XLSX)  Click here for additional data file
Genes (11): CACNA1C, EPHA3, JADE2, NFIX, PALM2AKAP2, PHF1, PLAGL2, PPP1R12A, SRF, TOX3, TRIB2

Column: pone.0079886.s007.xlsx-Downregulated_miRNAs-Unnamed_226
Caption: **Data S7**  List of predicted targets of differentially regulated miRNAs using miRecords and Targetscan software. (XLSX)  Click here for additional data file
Genes (11): DIXDC1, FASLG, FGF7, HMGN5, PHF20, PI15, PPP4R1, PPP6C, SRI, TRPS1, TSHZ3

Column: pone.0079886.s007.xlsx-Downregulated_miRNAs-Unnamed_227
Caption: **Data S7**  List of predicted targets of differentially regulated miRNAs using miRecords and Targetscan software. (XLSX)  Click here for additional data file
Genes (11): CDC42SE2, DCX, FZD8, NUDT9, PIGF, PLAG1, RAC1, RAP2B, TWF1, UBE2L3, UBN1

Column: pone.0079886.s007.xlsx-Downregulated_miRNAs-Unnamed_228
Caption: **Data S7**  List of predicted targets of differentially regulated miRNAs using miRecords and Targetscan software. (XLSX)  Click here for additional data file
Genes (11): ELMO1, GAD1, HNF1B, NUP93, PLAG1, PLEKHA3, PTPN3, RAD23B, RAI14, SUN1, UBE2V2

Column: pone.0079886.s007.xlsx-Downregulated_miRNAs-Unnamed_229
Caption: **Data S7**  List of predicted targets of differentially regulated miRNAs using miRecords and Targetscan software. (XLSX)  Click here for additional data file
Genes (11): EGR2, GATA6, ONECUT2, PLEKHO1, PPM1K, PRPS1, PTPN4, RASAL2, UBE2W, UBN1, URM1

Column: pone.0079886.s007.xlsx-Downregulated_miRNAs-Unnamed_230
Caption: **Data S7**  List of predicted targets of differentially regulated miRNAs using miRecords and Targetscan software. (XLSX)  Click here for additional data file
Genes (11): ATXN1, GDF6, GJC1, KAT2B, PAN3, PLK2, PPP1CB, PRKCA, RFFL, USP15, VCPIP1

Column: pone.0079886.s007.xlsx-Downregulated_miRNAs-Unnamed_231
Caption: **Data S7**  List of predicted targets of differentially regulated miRNAs using miRecords and Targetscan software. (XLSX)  Click here for additional data file
Genes (10): GCLC, GLP1R, MAP3K14, PAPOLA, PLS3, PPP2R5C, PRRT2, PTEN, USP45, VPS37B

Column: pone.0079886.s007.xlsx-Downregulated_miRNAs-Unnamed_232
Caption: **Data S7**  List of predicted targets of differentially regulated miRNAs using miRecords and Targetscan software. (XLSX)  Click here for additional data file
Genes (11): E2F1, GREM1, IFIT2, KDM6A, MYO5A, PDAP1, POGZ, PPP1R3A, PSMD12, SALL3, VPS4B

Column: pone.0079886.s007.xlsx-Downregulated_miRNAs-Unnamed_233
Caption: **Data S7**  List of predicted targets of differentially regulated miRNAs using miRecords and Targetscan software. (XLSX)  Click here for additional data file
Genes (11): ATP2B1, ELK3, HNRNPA3, PGAP1, PLAG1, PPP1R14C, PURA, SCN1A, UTY, VPS54, WARS1

Column: pone.0079886.s007.xlsx-Downregulated_miRNAs-Unnamed_234
Caption: **Data S7**  List of predicted targets of differentially regulated miRNAs using miRecords and Targetscan software. (XLSX)  Click here for additional data file
Genes (11): DBT, GABPB2, HSPA12A, JADE1, PAK2, PPP1R8, QKI, SDCBP, TULP4, VASP, WWOX

Column: pone.0079886.s007.xlsx-Downregulated_miRNAs-Unnamed_235
Caption: **Data S7**  List of predicted targets of differentially regulated miRNAs using miRecords and Targetscan software. (XLSX)  Click here for additional data file
Genes (11): BICRAL, FLI1, FNIP1, GPR6, NPTX1, PHF20L1, PPP2R2C, RAB10, SEC24D, WDR26, XYLT2

Column: pone.0079886.s007.xlsx-Downregulated_miRNAs-Unnamed_236
Caption: **Data S7**  List of predicted targets of differentially regulated miRNAs using miRecords and Targetscan software. (XLSX)  Click here for additional data file
Genes (10): E2F3, HAS2, HLF, KCNJ10, PLP1, PRKCE, RAB43, SENP5, WDR37, YWHAB

Column: pone.0079886.s007.xlsx-Downregulated_miRNAs-Unnamed_237
Caption: **Data S7**  List of predicted targets of differentially regulated miRNAs using miRecords and Targetscan software. (XLSX)  Click here for additional data file
Genes (10): ATP2A2, FHIP2B, HMGB1, NBL1, PPP4R4, PRKG1, TENT4A, TOP1, YY1, ZBTB4

Column: pone.0079886.s007.xlsx-Downregulated_miRNAs-Unnamed_238
Caption: **Data S7**  List of predicted targets of differentially regulated miRNAs using miRecords and Targetscan software. (XLSX)  Click here for additional data file
Genes (10): ABCA1, FHL2, HMGCS1, POU2AF1, PRP4K, PTGR3, RANBP9, SGIP1, TRPC1, ZDHHC7

Column: pone.0079886.s007.xlsx-Downregulated_miRNAs-Unnamed_239
Caption: **Data S7**  List of predicted targets of differentially regulated miRNAs using miRecords and Targetscan software. (XLSX)  Click here for additional data file
Genes (11): ESRRG, ITGAV, KBTBD12, MAP3K20, PPARGC1A, PRRX2, RARG, RBL2, SLC24A3, ZDHHC9, ZNF264

Column: pone.0079886.s007.xlsx-Downregulated_miRNAs-Unnamed_240
Caption: **Data S7**  List of predicted targets of differentially regulated miRNAs using miRecords and Targetscan software. (XLSX)  Click here for additional data file
Genes (11): CDK6, CRK, KPNA3, MAGEE2, PPP1R16B, PSMC6, PTH2R, RBPMS2, SLC38A1, ZCCHC9, ZFYVE1

Column: pone.0079886.s007.xlsx-Downregulated_miRNAs-Unnamed_241
Caption: **Data S7**  List of predicted targets of differentially regulated miRNAs using miRecords and Targetscan software. (XLSX)  Click here for additional data file
Genes (11): BACH1, GPC4, MAP3K8, MLYCD, PPT2, PSMD7, RCOR1, ROCK2, SLC6A6, ZFHX4, ZMYND11

Column: pone.0079886.s007.xlsx-Downregulated_miRNAs-Unnamed_242
Caption: **Data S7**  List of predicted targets of differentially regulated miRNAs using miRecords and Targetscan software. (XLSX)  Click here for additional data file
Genes (11): ADAM10, DLG2, MXI1, PKNOX1, PPARA, PRMT8, RAB18, SATB2, SPAST, ZIC2, ZNF2

Column: pone.0079886.s007.xlsx-Downregulated_miRNAs-Unnamed_243
Caption: **Data S7**  List of predicted targets of differentially regulated miRNAs using miRecords and Targetscan software. (XLSX)  Click here for additional data file
Genes (11): DDX3X, KIF5C, NCKAP1L, PDS5A, PROK2, RAB23, SETD5, SPRY2, TRIP11, ZIC3, ZNF281

Column: pone.0079886.s007.xlsx-Downregulated_miRNAs-Unnamed_244
Caption: **Data S7**  List of predicted targets of differentially regulated miRNAs using miRecords and Targetscan software. (XLSX)  Click here for additional data file
Genes (11): ACSL3, ARHGAP1, NRBF2, PPCS, PTPN9, RAB7A, SCOC, SSH2, U2SURP, ZKSCAN2, ZNF385A

Column: pone.0079886.s007.xlsx-Downregulated_miRNAs-Unnamed_245
Caption: **Data S7**  List of predicted targets of differentially regulated miRNAs using miRecords and Targetscan software. (XLSX)  Click here for additional data file
Genes (10): CCNG2, COCH, FHL2, MYBL1, RAB8B, RARG, SERP1, SSX2IP, ZNF236, ZNF436

Column: pone.0079886.s007.xlsx-Downregulated_miRNAs-Unnamed_246
Caption: **Data S7**  List of predicted targets of differentially regulated miRNAs using miRecords and Targetscan software. (XLSX)  Click here for additional data file
Genes (11): ACSL4, CDKL2, DCAF6, FTO, PARP4, RAD23B, RBBP5, SRSF7, ZNF280C, ZNF697, ZNRF1

Column: pone.0079886.s007.xlsx-Downregulated_miRNAs-Unnamed_247
Caption: **Data S7**  List of predicted targets of differentially regulated miRNAs using miRecords and Targetscan software. (XLSX)  Click here for additional data file
Genes (10): ACVR2B, FXR1, PAX3, PKNOX1, PRP4K, RAP1B, RBFOX1, RBM39, SIPA1L3, TMEFF1

Column: pone.0079886.s007.xlsx-Downregulated_miRNAs-Unnamed_248
Caption: **Data S7**  List of predicted targets of differentially regulated miRNAs using miRecords and Targetscan software. (XLSX)  Click here for additional data file
Genes (10): AAK1, ANK2, CPNE3, PHF3, RAB11A, RAP1B, RBFOX2, RFX1, SIRPA, TMEM108

Column: pone.0079886.s007.xlsx-Downregulated_miRNAs-Unnamed_249
Caption: **Data S7**  List of predicted targets of differentially regulated miRNAs using miRecords and Targetscan software. (XLSX)  Click here for additional data file
Genes (10): ABHD2, ANO4, CDKN1C, KIF23, MEX3C, PHOX2B, RING1, SGPL1, SKI, XIAP

Column: pone.0079886.s007.xlsx-Downregulated_miRNAs-Unnamed_250
Caption: **Data S7**  List of predicted targets of differentially regulated miRNAs using miRecords and Targetscan software. (XLSX)  Click here for additional data file
Genes (10): ABL1, BMP3, IQGAP1, NALF2, PHTF2, RNF111, SEMA5A, SIM2, SLC24A4, VPS26A

Column: pone.0079886.s007.xlsx-Downregulated_miRNAs-Unnamed_251
Caption: **Data S7**  List of predicted targets of differentially regulated miRNAs using miRecords and Targetscan software. (XLSX)  Click here for additional data file
Genes (9): ACAN, ARL4C, BMPR2, GCM1, PLAGL2, RNF34, SLC25A25, TOMM40, VPS54

Column: pone.0079886.s007.xlsx-Downregulated_miRNAs-Unnamed_252
Caption: **Data S7**  List of predicted targets of differentially regulated miRNAs using miRecords and Targetscan software. (XLSX)  Click here for additional data file
Genes (10): ACMSD, KLF9, MYCBP2, NEO1, PLCB4, RSF1, SESTD1, SLC39A8, TRIM71, VAPA
